Paper: PMC10836196
Gene lists read by software from the paper's tables and supplementary files (Rummagene). Names were converted to human gene symbols, whatever the organism studied; row order is not kept.

Column: crc-22-0165-s01.xlsx-Page_1_ActiveRUNX3wCDX-Supplementary_Data_S1_Page_1
Genes (93): ADAMTSL1, ANGPT1, ARSJ, AXIN2, BAHCC1, BCL11B, BCL6, BHLHE40, CBFA2T2, CD44, COL14A1, CPE, CSMD3, CYP1B1, CYP26B1, DAAM1, DLX2, DSC2, EBF1, EFNB2, EMX2, ENPP2, ETS2, EVX1, EYA1, FAM13C, FOSL2, FOXN3, FRMD6, FZD7, GLCE, GLI3, GORAB, HAPLN1, HAS2, HCN1, HOXA3, HOXC11, IDI1, IGFBP5, IRX3, IRX5, IRX6, KIAA1217, KIF26A, KLF4, KREMEN1, LHX9, LIX1, LNPEP, LPCAT2, LRRC3B, MAP1B, MAST4, MN1, MT2A, NKD1, PAQR5, PDGFD, PRKD1, PRRX1, PTPRG, RNF144B, RNF175, ROBO2, RSU1, RTN4R, RUNX2, RYR2, SCARF2, SDK1, SKAP2, SLC39A8, SLIT3, SNTB1, SPEF2, SQLE, STAMBPL1, STC1, SULF1, TBX5, TCF7L2, TCP11L1, TFAP2A, TGFB2, THBS1, THRB, TMEM9B, TOX, TRIB2, UNC5B, VIM, ZNF503

Column: crc-22-0165-s01.xlsx-Page_2_ActiveRUNX3wLHX-Supplementary_Data_S1_Page_2
Genes (111): ACVR1, ADAMTSL1, ANGPT1, APCDD1, ARHGEF3, ARSJ, AXIN2, BAHCC1, BCL11B, BCL6, BHLHE40, CBFA2T2, CD44, CDH10, COL14A1, CPE, CSMD3, CSRP2, CYP1B1, DAAM1, DLX2, DPYSL3, DSC2, EBF1, EFNB2, EMX2, ENC1, ENPP2, ETS2, EVX1, EYA1, FAM13C, FOXN3, FRMD6, FZD1, FZD7, GJA1, GLCE, GLI3, GORAB, GRIK2, HAPLN1, HAS2, HCN1, HOXA3, IDI1, IGFBP3, IGFBP5, IRX3, IRX5, IRX6, KHDRBS2, KIAA1217, KIF26A, KIF26B, KLF4, KREMEN1, LHX9, LIX1, LNPEP, LOXL1, LPCAT2, LRFN5, LRP4, LRRC3B, MARCKS, MAST4, MECOM, MN1, MOB3B, MT2A, NKD1, PAQR5, PDGFD, PPP1R3B, PRKD1, PRRX1, PTPRG, RNF144B, RNF175, ROBO2, RSU1, RTN4R, RUNX2, RYR2, SAMD12, SCARF2, SLC39A8, SLIT3, SNTB1, SOX4, SPEF2, SQLE, STC1, SULF1, TBX5, TCF7L2, TCP11L1, TFAP2A, TGFB2, TGFB3, THBS1, THRB, TMEM9B, TOX, UNC5B, VASH1, VIM, VSNL1, XYLT1, ZNF503

Column: crc-22-0165-s01.xlsx-Page_3_ActiveRUNX3wTCF-Supplementary_Data_S1_Page_3
Genes (53): ADAMTSL1, ANGPT1, APCDD1, ARHGEF3, AXIN2, BCL11B, BHLHE40, CD44, CSMD3, CYP1B1, ETS2, FAM13C, FRMD6, FZD7, GJA1, GLI3, GORAB, GRIK2, HAPLN1, HOXA3, HOXC11, IRX3, IRX5, IRX6, KIAA1217, KLF4, LHX9, LIX1, LNPEP, LPCAT2, LRRC3B, MOB3B, MT2A, NKD1, PPP1R3B, PRRX1, PTPRG, RNF144B, RUNX2, RYR2, SKAP2, SLC39A8, SLIT3, SNTB1, SOX4, SPEF2, SQLE, SULF1, TFAP2A, THRB, TMEM9B, VIM, XYLT1
